Gene lists read by software from the paper's tables and supplementary files (Rummagene). Names were converted to human gene symbols, whatever the organism studied; row order is not kept.

Genes (11): FCHSD1 SUMF2 POR PKLR GNA12 PLEC VCPIP1 YY1AP1 RHBG ACE IRF8
Column: hep-77-501-s001.docx-3-Gene

Paper: PMC9869943
